Gene lists read by software from the paper's tables and supplementary files (Rummagene). Names were converted to human gene symbols, whatever the organism studied; row order is not kept.

Genes (10): APOC1, APOE, CBLC, CCL7, ITGA3, KLK7, NECTIN2, PDK2, PTGER3, TOMM40
Column: 12864_2017_Article_3798.nxml--Gene
Caption: Under the hypothesis that genes, rather than SNPs, are the functional units in biology [4**2**]  The top 10 genes identified by VEGAS2APOC1APOEPVRL2TOMM40PDK2ITGA3CBLCCCL7KLK7PTGER3

Paper: PMC5450240
